Paper: PMC9016579
Gene lists read by software from the paper's tables and supplementary files (Rummagene). Names were converted to human gene symbols, whatever the organism studied; row order is not kept.

Column: v1.xml-Table_1-Pathway
Genes (25): ATM, BARD1, BLM, CHEK1, CHEK2, DDR1, ERCC2, ERCC5, FANCA, FANCB, FEN1, MRC1, MRE11, MSH2, MSH6, NBN, NR1H2, NTHL1, PMS2, POLD1, RAD50, RAD51D, RAD54B, RECQL4, WRN
